Gene lists read by software from the paper's tables and supplementary files (Rummagene). Names were converted to human gene symbols, whatever the organism studied; row order is not kept.

Genes (709): AARS1, ABCE1, ABCF2, ABHD14B, ACAA2, ACADM, ACAT1, ACLY, ACOT7, ACP1, ACTB, ACTG1, ACTN1, ACTN4, ACTR1A, ACTR1B, ACTR2, ACTR3, ADPRS, ADRM1, ADSL, ADSS2, AGPS, AHCY, AHNAK, AHSA1, AIMP1, AIMP2, AK4, AKR1B1, ALDH18A1, ALDH1B1, ALDH2, ALDH6A1, ALDH7A1, ALDH9A1, ALDOA, ALYREF, AMPD2, ANP32A, ANXA1, ANXA11, ANXA4, ANXA5, ANXA6, ANXA7, APEH, APEX1, API5, APRT, ARCN1, ARF4, ARGLU1, ARHGDIA, ARPC1B, ARPC2, ASNS, ASPSCR1, ATIC, ATP1A1, ATP5F1A, ATP5F1B, ATP5F1C, ATP5ME, ATP5MG, ATP5PB, ATP5PO, ATP6V0D1, ATP6V1B2, BCAP31, BCAT1, BCCIP, BLVRA, BLVRB, BOP1, BPNT1, BUB3, C1QBP, CACYBP, CAD, CAND1, CAPN1, CAPN2, CAPZA1, CAPZB, CARM1, CARS1, CBR1, CCT2, CCT3, CCT4, CCT5, CCT6A, CCT7, CCT8, CDC37, CDC42, CFAP20, CFL1, CFL2, CHORDC1, CLIC1, CLIC4, CLTC, CLUH, CNDP2, COPA, COPB1, COPB2, COPE, COPG1, CORO1C, COTL1, CPNE1, CPNE3, CS, CSDE1, CSE1L, CSRP1, CSTF1, CTBP2, CTPS1, CTSB, CTSZ, CYB5R3, CYC1, CZIB, DARS1, DARS2, DBNL, DCK, DDB1, DDOST, DDX1, DDX17, DDX21, DDX39B, DDX47, DDX5, DDX6, DECR1, DHRS2, DHX15, DHX9, DIMT1, DLD, DNAJA1, DNAJA2, DNAJB1, DNM1, DNM1L, DPYSL2, DPYSL3, DRG1, DSTN, ECHS1, EEF1A2, EEF1B2, EEF1D, EEF1G, EEF2, EFHD2, EFTUD2, EHD1, EHD4, EIF2A, EIF2B5, EIF2S1, EIF2S2, EIF3A, EIF3B, EIF3D, EIF3F, EIF3G, EIF3H, EIF3I, EIF3L, EIF3M, EIF4A1, EIF4A3, EIF4E, EIF4G2, EIF5, EIF5A, EIF5B, EIF6, ELAVL1, ELOC, EMG1, ENO1, ENO2, EPRS1, ERP29, ERP44, ESD, ESYT1, ETF1, ETFA, ETFB, ETHE1, EXOSC7, EXOSC9, EZR, FABP5, FARSB, FASN, FASTKD2, FASTKD4, FBL, FDPS, FDXR, FEN1, FH, FHL1, FHL2, FKBP3, FKBP4, FLNA, FLNB, FLNC, FSCN1, FTSJ3, FUS, G6PD, GALE, GALK1, GANAB, GAPDH, GART, GATD3, GBE1, GCLM, GDI2, GFM1, GFPT1, GLS, GMPS, GNAI3, GNAS, GNG12, GOLGA3, GOLGA4, GOT2, GPI, GRHPR, GSTO1, GSTP1, H4C1, HADHA, HADHB, HAT1, HDAC2, HK1, HMGCS1, HNRNPA0, HNRNPA2B1, HNRNPA3, HNRNPD, HNRNPDL, HNRNPF, HNRNPH1, HNRNPH2, HNRNPH3, HNRNPK, HNRNPL, HNRNPM, HNRNPU, HPRT1, HSD17B4, HSP90AA1, HSP90AB1, HSPA4, HSPA5, HSPA8, HSPA9, HSPB1, HSPD1, HSPH1, IARS1, IARS2, IDH1, IDH3A, IDH3G, IGF2BP2, IL18, ILF2, ILF3, IMPA1, IPO7, IPO9, KARS1, KHDRBS1, KIF11, KPNA2, KPNA4, KPNB1, KRT18, KRT6B, LANCL1, LAP3, LARS1, LASP1, LDHA, LDHB, LGALS1, LIMA1, LMNA, LMNB1, LRPPRC, LRRC40, LSM12, LSS, LTA4H, LUC7L2, LUC7L3, LYPLA1, MACROH2A1, MAD2L1, MAGEA4, MAPK1, MAT2A, MATR3, MCM2, MCM3, MCM4, MCM5, MCM6, MCM7, MDH1, MDH2, METAP1, MIF, MOCS2, MRPS2, MRPS23, MSH2, MSH6, MT-CO2, MTCH2, MTHFD1, MTHFD2, MTREX, MVD, MYG1, MYH9, MYL6, MYO1C, NAA50, NACA, NAGK, NAMPT, NANS, NAP1L1, NARS1, NAXE, NCAPH, NDUFS1, NDUFS3, NIPSNAP1, NIPSNAP2, NME7, NMT1, NNT, NONO, NOP2, NOP58, NPEPPS, NPLOC4, NPM1, NPM3, NSDHL, NSF, NSFL1C, NSUN2, NUCLEOLIN, NUDT1, NUDT5, NUP37, NUP43, NUP93, OAT, OTUB1, OXSR1, P4HB, PA2G4, PACSIN3, PAFAH1B1, PAICS, PALLD, PAPSS2, PARP1, PCBP1, PCNA, PDCD6IP, PDHA1, PDHB, PDIA3, PDIA6, PDPR, PEBP1, PFAS, PFKL, PFKM, PFKP, PFN1, PFN2, PGAM5, PGD, PGK1, PGLS, PGM1, PHB1, PHB2, PHGDH, PKM, PLAA, PLEC, PLEK2, PMPCA, PMPCB, PNP, POLR1C, POLR2C, POLR2H, PPA1, PPIA, PPIB, PPIH, PPM1G, PPME1, PPP1CA, PPP1CB, PPP1CC, PPP2CB, PPP2R1A, PPP3CA, PPP4C, PRDX1, PRDX2, PRDX3, PRDX5, PRDX6, PRKAG1, PRKDC, PRMT1, PRMT5, PRPF19, PSMA5, PSMA6, PSMC1, PSMC2, PSMC3, PSMC4, PSMC5, PSMC6, PSMD1, PSMD11, PSMD12, PSMD13, PSMD2, PSMD3, PSMD5, PTBP1, PTGES3, PTPN1, PUF60, PYCR1, PYGB, PYGL, RAB10, RAB14, RAB1A, RAB2A, RAB5C, RAB7A, RABGGTB, RACK1, RAE1, RALY, RAN, RANBP1, RANGAP1, RARS1, RBBP4, RBM14, RBM39, RCC1, RCC2, RCN1, RDH11, RECQL, RFC2, RFC4, RNH1, RNMT, RPA1, RPA2, RPL10, RPL10A, RPL11, RPL12, RPL13, RPL14, RPL15, RPL18, RPL18A, RPL19, RPL21, RPL22, RPL22L1, RPL23, RPL23A, RPL24, RPL27, RPL27A, RPL28, RPL3, RPL30, RPL31, RPL32, RPL34, RPL35, RPL35A, RPL36, RPL37A, RPL38, RPL4, RPL5, RPL6, RPL7, RPL7A, RPL8, RPL9, RPLP2, RPN1, RPN2, RPS11, RPS12, RPS13, RPS14, RPS15, RPS15A, RPS16, RPS17, RPS18, RPS19, RPS2, RPS20, RPS21, RPS23, RPS24, RPS25, RPS27L, RPS29, RPS3, RPS3A, RPS4X, RPS5, RPS6, RPS7, RPS8, RPS9, RPSA, RRAS2, RRM1, RRP9, RSL1D1, RTCB, RUVBL1, RUVBL2, SAE1, SBDS, SCAMP3, SCRN1, SDHA, SDHB, SEC13, SEC22B, SEC23B, SEC24C, SEC31A, SEH1L, SERPINH1, SF3B3, SFPQ, SFXN1, SFXN3, SHMT2, SKIC8, SLC16A1, SLC1A5, SLC25A13, SLC25A3, SLC25A5, SLC3A2, SLC7A5, SLIRP, SMC4, SMS, SMU1, SND1, SNRNP200, SNRPA1, SNRPD2, SNRPE, SORD, SPATA7, SPR, SRM, SRP68, SRP72, SRPRB, SRSF1, SRSF3, SRSF7, SSBP1, SSR4, SSRP1, STAT1, STIP1, STMN1, STOML2, STRAP, STT3A, SUGT1, SUPT16H, SYNCRIP, TACO1, TAGLN2, TARS1, TATDN1, TBCB, TBL3, TCP1, TFRC, TGM2, TIGAR, TIMM44, TIMM50, TK1, TKT, TMED10, TMEM33, TOMM34, TOP1, TPI1, TPM1, TRAP1, TRIM25, TRIM28, TRIP13, TRMT112, TTLL12, TUBA1B, TUBA3E, TUBA4A, TUBB, TUBB2B, TUBB3, TUBB4B, TUBB6, TUFM, TUT4, TWF1, TWF2, TXN, TXNDC17, TXNRD1, TYMS, U2AF1, U2AF2, UAP1, UBA1, UBE2M, UFD1, UGDH, UMPS, UPP1, UQCR10, UQCRC1, UQCRC2, UQCRQ, USO1, USP39, USP5, VARS1, VAT1, VCF1, VCP, VDAC1, VDAC3, VIM, VPS26A, VPS35, VTA1, WARS1, WDR1, WDR12, WDR18, WDR77, XPNPEP1, XPO1, XRCC5, XRCC6, YARS1, YWHAB, YWHAG, YWHAH, YWHAZ
Column: 41467_2024_46760_MOESM4_ESM.xlsx-Sheet1-Gene_names; 41467_2024_46760_MOESM5_ESM.xlsx-Sheet1-Gene_names; 41467_2024_46760_MOESM6_ESM.xlsx-Sheet1-Gene_names

Paper: PMC10950897
